Source: Rummagene, which extracts columns of genes from supplementary tables. Genes are given as human symbols even where the study used another organism, and not in the table's order.

Genes (8): IL6 IL9 IL2 IL4 IL17A IL13 IL5 IL10
Column: 12967_2017_Article_1345.nxml--Cytokine
Caption: clusters differed between neutral cytokine and IFNα/Pro-inflammatory clusters (p = 0.031; Fig. 3b). Tables **6**  Distribution of cytokines by autoantibody clustersIL-2IL-4IL-5IL-6IL-9IL-10IL-17ATNFαG-CSFIFNαIFNγIL-13IL-1βIL-8IL-12/23p40

Paper: PMC5702157
